Paper: PMC12402181
Gene lists read by software from the paper's tables and supplementary files (Rummagene). Names were converted to human gene symbols, whatever the organism studied; row order is not kept.

Column: 41598_2025_17054_MOESM2_ESM.xlsx-Pathways-Table_S1_Curated_Complement_and_Coagulation_Gene_List_Compiled_from_Reactome_KEGG_Wikipathways_Panther_and_GO_Pathway_Databases
Genes (85): C1QA, F13B, ITGAX, VWF, PLAUR, C4A, F12, CD46, C3AR1, C1QB, SERPINB2, PROC, F2, C8G, ITGAM, TFPI, C8B, CD59, KLKB1, MBL2, C5, PLG, SERPINF2, C9, F2R, C1R, F13A1, C4B, CR2, C5AR1, C3, FGB, C2, PLAT, CR1, SERPINA5, MASP1, FGG, MASP2, F10, PLAU, CFHR3, CPB2, CFH, CFHR2, BDKRB1, C1QC, CFD, SERPINC1, PROCR, C4BPB, C8A, ITGB2, CFI, SERPINA1, SERPIND1, SERPING1, F5, CR1L, CFHR5, C7, C4BPA, FGA, CFHR4, C1S, CFHR1, F11, F9, F8, BDKRB2, SERPINE1, CLU, VSIG4, F2RL2, C6, THBD, F7, KNG1, F3, F2RL3, CFB, CD55, A2M, PROS1, VTN

Column: 41598_2025_17054_MOESM2_ESM.xlsx-Pathways-Unnamed_1
Genes (38): GP1BA, KLKB1, PROC, SERPINC1, SERPINA10, PROZ, SERPINA1, F3, FGA, PLG, SERPINF2, F10, F12, FGB, F8, F13B, GP1BB, THBD, VWF, FGG, PLAUR, GP9, SERPINE1, PROCR, ITGA2B, PROS1, GP5, SERPINB2, F2RL3, PLAU, F2R, TFPI, F2, APP, F9, F7, PLAT, KNG1

Column: 41598_2025_17054_MOESM2_ESM.xlsx-Pathways-Unnamed_2
Genes (95): CD59, SFTPA2, RPS19, WAS, SELP, ARRB2, CD55, ADM, SFTPA1, CD46, SELL, C3AR1, CD19, FCN1, ITGA2B, CFH, FCGR3A, CD93, SPP1, LAMA5, FGG, PRKCA, LAMB1, FGA, KLKB1, TLR2, FCER2, ALB, CFHR4, ICAM1, LOC110384692, F12, C1S, THBS1, PRKACA, ELANE, PLAUR, IBSP, APOA1, CFB, CPN1, SELE, CFD, MASP2, PROS1, APCS, CR1, PRNP, C3, SERPING1, CFP, FGB, CRP, F11, CR2, C4BPA, C7, GNAI2, GNA15, GNAI3, LAMC1, ADIPOQ, MBL2, C1QBP, VTN, CSNK1A1, CLEC4M, ITGB3, PLG, C5AR1, C5, F10, FKBP2, C2, TXN, FCN2, CALR, C6, C4A, C5AR2, C9, CFI, C8A, F13A1, LRP2, CD40, CFHR2, ITGA2, SELPLG, DCN, VSIG4, ICAM2, PTX3, FPR1, MASP1

Column: 41598_2025_17054_MOESM2_ESM.xlsx-Pathways-Unnamed_3
Genes (23): CFD, C8B, C3, C1S, C9, C1QB, C5, MASP2, C2, CFP, C4A, C1R, C7, MASP1, LOC110384692, C8G, C6, C1QC, CD55, C8A, CFB, C4B, C1QA

Column: 41598_2025_17054_MOESM2_ESM.xlsx-Pathways-Unnamed_4
Genes (58): PROC, C1QA, PROS1, CFD, SERPIND1, C6, F12, C1R, C7, F2R, BDKRB1, SERPINE1, SERPINC1, C4B, F10, PLG, PLAU, F3, CR2, C3AR1, PLAUR, THBD, TFPI, CFH, F2, KNG1, F7, SERPING1, F8, C1S, F13B, CFI, CFB, F9, C1QB, LMAN1, CPB2, FGB, CR1, CLU, VWF, SERPINA5, MASP2, KLKB1, PLAT, CLTC, CD55, C1QC, C9, C8G, C3, C5AR1, C2, MASP1, F5, CD46, SERPINF2, SERPINA1

Column: 41598_2025_17054_MOESM2_ESM.xlsx-Pathways-Unnamed_5
Genes (42): C4BPB, F5, F2R, GP9, HNF4A, F2, GNAQ, GP1BA, PROC, PF4, ADORA2A, LMAN1, ENTPD1, TFPI, F13B, PROS1, PLAT, ITGB3, GNA12, PABPC4, F13A1, F8, F10, CD36, THBD, F7, CD40LG, F2RL3, CD59, F2RL2, PLG, MMRN1, VWF, F9, ITGA2, KNG1, WAS, GGCX, TMPRSS6, L3MBTL4, F12, SERPINE1

Column: 41598_2025_17054_MOESM2_ESM.xlsx-Pathways-Unnamed_6
Genes (55): FCN3, CFI, CFHR4, COLEC11, PHB2, CFP, C1RL, VSIG4, CLU, C7, CFHR2, CR1L, C9, CR2, KRT1, C4BPB, C8A, CD5L, CD55, TREM2, C1S, C8G, CR1, CFB, SERPING1, PHB1, CD46, CFHR1, IL1B, COLEC10, FCN1, MASP1, CFH, C4BPA, C4B, C1R, C6, C8B, C3, CFD, FCN2, CFHR3, CD59, A2M, MASP2, C5, C1QA, SUSD4, C2, C1QC, C1QB, C1QBP, C4A, CFHR5, MBL2

Column: 41598_2025_17054_MOESM2_ESM.xlsx-Pathways-Unnamed_7
Genes (59): C1QC, C8A, CFHR4, CFI, C5AR1, C1S, CFH, CR2, SERPING1, C1QA, CD81, CFHR1, VTN, CPB2, C1QB, F2, C5, CFP, MASP2, FCN3, CFB, MASP1, C8B, CRP, COLEC11, C4A, CLU, C6, C9, CFD, MBL2, CPN1, CFHR3, CR1, CFHR5, PROS1, C4B_2, C2, C8G, C7, C4B, ELANE, FCN2, C5AR2, COLEC10, CD46, CD59, CPN2, C4BPB, CD55, FCN1, CFHR2, C4BPA, LOC102723407, C3, C3AR1, C1R, CD19, GZMM

Column: 41598_2025_17054_MOESM2_ESM.xlsx-Pathways-Unnamed_8
Genes (13): CFHR3, CD46, C4BPA, C3, PROS1, C4BPB, CFB, C4A, CD55, CFI, CR1, CFH, C2

Column: 41598_2025_17054_MOESM2_ESM.xlsx-Curated_genes-Table_S1_Curated_Complement_and_Coagulation_Gene_List; 41598_2025_17054_MOESM3_ESM.xlsx-Siginificant_Coagulation_Genes-Table_S2_Fold_Change_Values_for_Significantly_Altered_Genes_Across_Comparisons_NA_Not_Applicable
Genes (176): CLEC4M, CD59, ITGA2B, CFH, F5, GP9, VSIG4, CR1L, SERPING1, KRT1, LMAN1, CD19, GP1BB, C5AR2, C4A, ENTPD1, SFTPA1, GZMM, MBL2, F10, HNF4A, LOC102723407, C1S, CD93, IBSP, PROCR, PLAUR, SPP1, FGG, C1QA, CRP, FKBP2, CFHR4, WAS, F8, F13B, SERPINB2, BDKRB1, PF4, SERPINC1, SERPINA10, GNA15, GGCX, F2RL2, F3, ITGB3, ADORA2A, GNA12, ITGAX, LAMC1, PLG, GP1BA, CPN1, SELL, PLAT, C4BPB, F2, TFPI, SERPINA5, C4BPA, CR2, CFI, CFHR3, FPR1, ADM, PROZ, C4B_2, CD81, FGB, ICAM1, THBS1, PTX3, CD40LG, PROS1, PROC, CSNK1A1, C7, COLEC10, ITGA2, C1R, PABPC4, PRKACA, CFHR1, TLR2, CFD, VTN, SERPINF2, L3MBTL4, MMRN1, THBD, APOA1, FCGR3A, TREM2, SELE, GNAI3, CD55, C6, C3, ALB, CFP, C8A, VWF, F11, CLU, DCN, A2M, C4B, F2R, CFHR5, C9, GP5, F13A1, ITGB2, C2, APCS, ARRB2, TXN, TMPRSS6, BDKRB2, FGA, CD46, CLTC, SELPLG, C5, C5AR1, APP, ITGAM, RPS19, PRNP, CFHR2, SERPINE1, MASP1, CPN2, FCN3, PHB2, F12, LAMB1, IL1B, C1QC, C1QBP, COLEC11, SERPIND1, CALR, CPB2, CD36, C8B, C1RL, CFB, KNG1, CD40, C8G, SELP, F2RL3, SFTPA2, FCN2, FCER2, PRKCA, MASP2, F7, SUSD4, KLKB1, CD5L, ICAM2, LAMA5, FCN1, C3AR1, ADIPOQ, GNAQ, GNAI2, ELANE, CR1, C1QB, PLAU, F9, SERPINA1, LRP2

Column: 41598_2025_17054_MOESM4_ESM.xlsx-Mild-Table_S3_Correlation_Between_Clinical_Laboratory_Parameters_and_Complement-Coagulation_Gene_Expression_in_COVID-19_Mild_Group_Adj_p_0_05; 41598_2025_17054_MOESM4_ESM.xlsx-Severe-Table_S3_Correlation_Between_Clinical_Laboratory_Parameters_and_Complement-Coagulation_Gene_Expression_in_COVID-19_Severe_Group_Adj_p_0_05; 41598_2025_17054_MOESM5_ESM.xlsx-HC-Table_S4_Correlation_Between_Subthreshold_Reactivity_to_Candidate_Antigens_MFI_and_Complement-Coagulation_Gene_Expression_in_Healthy_Control_FDR_0_25; 41598_2025_17054_MOESM8_ESM.xlsx-HC-Table_S7_Correlation_Between_Plasma_Olink_Proteins_NPX_and_Complement-Coagulation_Gene_Expression_in_Healthy_Controls_Adj_p_0_05; 41598_2025_17054_MOESM8_ESM.xlsx-Convalescent-Table_S7_Correlation_Between_Plasma_Olink_Proteins_NPX_and_Complement-Coagulation_Gene_Expression_in_COVID-19_Convalescent_Group_Adj_p_0_05; and 2 more
Genes (52): ITGB3, DCN, MMRN1, PF4, PTX3, F2RL3, CFB, VWF, SERPINB2, CR1, CD40LG, SERPINA1, SELP, CD5L, CFH, TREM2, CLU, THBS1, ITGA2B, C1QA, F12, SERPINE1, GP9, GZMM, ITGAX, PLAU, FPR1, ELANE, C1RL, LAMC1, GP1BA, C5AR1, CD55, PLAUR, SERPING1, CR2, PROS1, TXN, CR1L, F5, ITGAM, TLR2, C1QB, F13A1, C2, ADM, C3AR1, VSIG4, TFPI, PROCR, C1QC, SELL

Column: 41598_2025_17054_MOESM7_ESM.xlsx-HC-Table_S6_Correlation_Between_Plasma_Olink_Proteomic_Markers_NPX_and_Subthreshold_Reactivity_to_Candidate_Antigens_MFI_in_Healthy_Controls_FDR_0_25; 41598_2025_17054_MOESM7_ESM.xlsx-Mild-Table_S6_Correlation_Between_Plasma_Olink_Proteomic_Markers_NPX_and_Subthreshold_Reactivity_to_Candidate_Antigens_MFI_in_COVID-19_Mild_Group_FDR_0_25; 41598_2025_17054_MOESM8_ESM.xlsx-HC-Unnamed_1; 41598_2025_17054_MOESM8_ESM.xlsx-Convalescent-Unnamed_1; 41598_2025_17054_MOESM8_ESM.xlsx-Mild-Unnamed_1; and 3 more
Genes (82): ANGPT2, CXCL1, CCL20, CD28, CCL2, HMOX1, IL18, GZMA, GZMH, FGF2, NOS3, ADA, ICOSLG, CD4, CXCL10, PTN, CCL23, CD244, CD5, FASLG, IFNG, IL2, CXCL11, TNFRSF21, TNFSF10, IL13, CCL4, ADGRG1, GZMB, PDCD1, CCL19, PDCD1LG2, TNF, IL6, IL33, HGF, IL5, VEGFA, CCL8, CXCL9, CCL17, TNFRSF4, IL4, ARG1, KLRD1, CXCL12, CD8A, CD27, CD274, MMP7, CA9, MMP12, CD40, TEK, IL7, CXCL13, IL10, CCL7, CX3CL1, CD70, EGF, IL12RB1, LAG3, CSF1, CXCL5, CCL13, DCN, TNFRSF9, NCR1, TNFSF12, IL15, CCL3, CXCL8, ANGPT1, CRTAM, KIR3DL1, PGF, CD40LG, TNFSF14, CD83, TNFRSF12A, LAMP3
